Paper: PMC4388513
Source: Rummagene, which extracts columns of genes from supplementary tables. Genes are given as human symbols even where the study used another organism, and not in the table's order.

Column: pone.0122465.s001.xlsx-proteinGroups-Gene_Name
Caption: stemness proteins including Prohibitin, Gelsolin, EF-hand calcium-binding protein RLP49, and Solute carrier family 2 (**S1 Dataset**)  Proteomic analysis of undifferentiated WJ-MSCs.Total proteins were extracted and digested. The generated peptides were subjected for MS/MS analysis. The generated spectra were acquired in a data-dependant acquisition mode selecting top 20 spectra. Raw data files were analyzed using Maxquant 1.3.0.5 software using Sequest and Mascot search engine against the Homo sapiens International Protein Index (IPI) protein sequence database version 3.68 (European Bioinformatics Institute, United Kingdom). Stem cell specific proteins which were previously reported are list and referenced.(XLSX)  Click here for additional data file
Genes (20): EEF1D VCAN NACA GSN ANXA1 B2M GOLGA3 SET FADS2 UCHL1 ALDH1B1 PHB1 PARK7 COL4A2 SLC2A1 CYB5R1 RCN3 TFRC FLNB PSAT1
